Source: Rummagene, which extracts columns of genes from supplementary tables. Genes are given as human symbols even where the study used another organism, and not in the table's order.

Genes (20): ARHGAP11A, BAG2, CHST11, CKAP2, CSGALNACT2, DDX60L, DLGAP5, EIF5A2, GOLIM4, GPX8, H2BC5, HJURP, KLHL5, OAS3, PARP12, PARP14, PIF1, PRELID2, TNFAIP2, TPBG
Column: bsr-38-bsr20180454.nxml--Gene_symbol
Caption: from Genechem Technology (Shanghai, China). The sequences of shRNA targetting genes were showed in **Table 1**  The shRNA sequence for 20 genes used in Figure 1AGOLIM4DLGAP5PIF1PARP12EIF5A2GPX8HIST1H2BDBAG2TPBGCSGALNACT2PRELID2TNFAIP2KLHL5ARHGAP11AHJURPDDX60LPARP14CHST11CKAP2OAS3

Paper: PMC6117616
